Paper: PMC8631109
Gene lists read by software from the paper's tables and supplementary files (Rummagene). Names were converted to human gene symbols, whatever the organism studied; row order is not kept.

Column: fmicb-12-771617.nxml--Target_gene
Caption: Escherichia coli., Bifidobacterium spp., and Bacillus spp. were acquired in accordance with previous reports (**Table 3**)  Primer sequences and annealing temperature of pigsEGFIGF-1BaxBcl-2SGLT-1GLUT-2SLC7A1DMT1ZNT1ZNT2ZIP4OccludinMUC1MUC2IL-10IL-1ββ-actin
Genes (9): BCL2, CCL21, EGF, IL10, MUC1, MUC2, SLC30A1, SLC30A2, SLC5A1
